Source: Rummagene, which extracts columns of genes from supplementary tables. Genes are given as human symbols even where the study used another organism, and not in the table's order.

Genes (5): CD163 CD80 GAPDH IL6 MRC1
Column: 10753_2023_Article_1845.nxml--Primer_name
Caption: (AG, China) according to the manufacturer’s protocol. The targeted genes comprised GAPDH, IL-6, TNF-α, CD**2**  Primer Sequences of Pro-inflammatory and Anti-inflammatory Cytokines and Macrophage Polarization MarkersIL-6TNF-αTGF-βCD80CD163CD206GAPDH

Paper: PMC10567992
